Paper: PMC11160444
Gene lists read by software from the paper's tables and supplementary files (Rummagene). Names were converted to human gene symbols, whatever the organism studied; row order is not kept.

Column: IEPI_16_2337527.nxml-Table_2-Gene_symbol
Genes (15): UGT1A9, LIPG, SLC51B, APOC2, SLC22A7, CYP8B1, ATP1A3, CYP7A1, HMGCR, ABCC4, UGT1A5, ADCY7, ABCG5, UGT1A10, ANGPTL8
